Paper: PMC8892094
Source: Rummagene, which extracts columns of genes from supplementary tables. Genes are given as human symbols even where the study used another organism, and not in the table's order.

Column: main.nxml--Gene
Caption: in 2 children and associated with a pathogenic variant of LRP5 in one child (**Table 2**)  Description of pathogenic variant, p.(Val667Met) LRP5 variant and variant of unknown significanceALPLCOL1A1COL1A2COL1A2aDKK1bLRP5LRP5aWNT1cWNT1FKBP10RANK
Genes (8): ALPL, COL1A1, COL1A2, DKK1, FKBP10, LRP5, TNFRSF11A, WNT1

Column: mmc1.xlsx-Feuil1-Unnamed_2
Caption: Supplementary tableDescription of variants
Genes (9): ALPL, COL1A1, COL1A2, DKK1, FKBP10, LRP5, TNFRSF11A, TNFRSF11B, WNT1
